Paper: PMC5314111
Source: Rummagene, which extracts columns of genes from supplementary tables. Genes are given as human symbols even where the study used another organism, and not in the table's order.

Column: tp2016185a.nxml--Gene_Entrez_ID
Genes (15): TCF7L2 EGFR TCF7 BTC ABCG4 SULT4A1 FZD7 WNT2B PIK3R5 ABCB1 HBEGF ERBB3 CACNA2D3 CYP3A43 MAPK9

Column: tp2016185x1.docx-0-gene
Caption: Click here for additional data file
Genes (16): CYP3A43 TCF7 WNT2B PRKCA CACNA2D3 ERBB3 EGFR ABCB1 PIK3R5 GAPDH BTC SULT4A1 MAPK9 HBEGF TCF7L2 FZD7

Column: tp2016185x1.docx-1-genes_1
Caption: Click here for additional data file
Genes (108): GSR RAC2 ERBB3 CTNND1 CDC42 FZD5 CTNNA1 EGFR FZD3 ERBB2 PPP2CA ITGB1 ZBTB33 CACNA1S SHC2 APC NCK1 CDKN1B ACTN4 ITGA6 FZD1 PPARD PRKCH FZD6 RALA FZD7 MAPK8 NKD2 TCF7L2 FOXO1 CSNK1E PPP2R3A ITGB3 BTC ACTB ITGB4 SOS1 MAPK10 FZD9 FZD10 CACNB2 CACNA1D DMD FZD2 NANOG LRP5 POU5F1 WNT1 ITGA1 MAPK9 PRKCZ MAP2K7 GJA1 CRK AXIN2 EP300 ABL1 MAP2K1 FZD4 CACNA1C RYR2 EREG HBEGF RPS6KB1 PPP2R5C RAC1 G6PD FOSL1 PRKCI NRG1 ITGAV PTPA WNT16 ARAF CACNB4 MYC RAC3 GAB1 WNT10B WNT3A FRAT1 ERBB4 PPP2R1B WNT2B DVL1 GRB2 MMP7 ELK1 LRRK2 CACNA1F DLD WNT7B JUN CACNB1 LEF1 WNT11 TCF7 NRG4 KHK NRG2 WNT7A BCL2L11 PRKCA DAG1 PRKD1 CTBP2 ACTN1 LAMA2
